Source: Rummagene, which extracts columns of genes from supplementary tables. Genes are given as human symbols even where the study used another organism, and not in the table's order.

Genes (733): AATF ABCC5 ABCD3 ABI2 ABL1 ACTL6A ACVR1B ADAM9 ADAMTS6 ADIPOR1 ADIPOR2 AFAP1 AGAP5 AK2 AKAP3 ALCAM ALG2 AMMECR1L AMN1 ANKIB1 ANKRD10 ANKRD50 ANTXR1 AP3B1 AP3S1 APC APTX ARAP2 ARCN1 ARHGAP32 ARHGEF11 ARHGEF18 ARIH2 ARPC4 ARRDC4 ARSJ ASAH1 ASCC3 ASF1B ASXL2 ATG5 ATRX ATXN1 AUTS2 B3GNT2 B4GALT1 BAG1 BAZ1A BBS1 BBX BCAP29 BCL10 BCL2L12 BECN1 BICRA BLOC1S5 BMS1 BOD1 BRD7 BRD8 BTBD3 BTD BTG3 BTRC C12orf75 C1QBP C1orf198 C2CD2 C8orf44-SGK3 CAMKK2 CANT1 CAPN7 CARD19 CASK CBFB CBL CBX8 CCDC112 CCDC18 CCDC66 CCDC88A CCDC91 CCT4 CD164 CD81 CDC27 CDC42BPA CDC42SE2 CDC50A CDC73 CDCA2 CDCA4 CDK11A CDK14 CDK2AP1 CDKN1C CDKN2C CDR2 CENPK CENPV CEP170 CEP290 CEP295 CEP350 CEP43 CERT1 CHD1 CHD4 CHD7 CHD8 CHD9 CHMP5 CIAO2A CIP2A CLN5 CLPX CMTM6 CNOT10 CNOT12 CNOT7 CNOT9 CNST COG5 COIL COMMD2 COX11 COX7A2L CPLANE1 CPS1 CPSF2 CPSF4 CPSF7 CREBBP CSRP1 CTBP1 CTBS CTNND1 DBF4 DCAF10 DCAF17 DCBLD2 DCP1A DCP2 DCUN1D1 DCUN1D3 DDIT4 DDX18 DDX6 DENND4A DERA DGKD DGLUCY DHX30 DIABLO DIAPH2 DIPK1A DLG5 DMXL1 DNAH11 DNAJC1 DNAJC10 DNAJC11 DNAJC21 DNAJC3 DNAJC30 DNM3 DNMBP DOCK7 DOK4 DOP1A DPH1 DPYSL2 DSE DTD1 DUSP16 DYNLL2 DYRK1A ECD ECHDC1 EEIG2 EFHC1 EFNA5 EIF1AX EIF2B4 EIF2S3 EIF4G3 ELAC2 ELAVL1 ELF1 ELOVL6 ELP2 EML6 EMSY ENAH ENOPH1 ENOX2 ENTPD4 EPB41L1 EPHB4 EPS15 ERBIN ERC2 ERCC5 ERGIC2 ERH ERRFI1 ESD ETV6 EVI5L EXOC2 FADS3 FAM114A1 FAM114A2 FAM120A FAM133A FAM168B FAS FBN2 FBXL5 FBXO11 FCGRT FEM1A FER FERMT2 FHL1 FIRRM FKTN FMN2 FMR1 FNBP1 FOXJ3 FOXK1 FOXN3 G2E3 G3BP2 GALNT4 GFM1 GLUL GNA15 GNAI1 GNAQ GNL3L GNPTAB GOLGA3 GOLGA5 GOLIM4 GPD2 GPR180 GSPT1 GTF2A1 GTF2B H1-10 HAUS2 HAUS3 HCFC2 HEATR1 HECTD1 HECTD2 HERC4 HERPUD1 HGSNAT HIGD2A HIPK1 HLCS HMG20A HMGB3 HMGCR HMGN5 HMGXB4 HNRNPF HNRNPUL1 HOOK3 HOXC11 HSD17B11 HSPA13 IARS1 IDH1 IDI1 IDS IFI6 IFIT5 IFNAR1 IFNGR1 IL11 IL6ST ING4 INPP5B INTS5 INTS6 IPMK IRF2 ITPK1 JADE2 JAZF1 JOSD1 JPT1 JUND KBTBD2 KCTD3 KDM5A KHSRP KIF14 KIF20A KIF20B KLF11 KLF3 KLF5 KLHL24 KMT2E KMT5A KMT5B KPNA1 KRT10 LACTB LARP4B LAS1L LASP1 LDB1 LHFPL2 LIMS1 LMBRD1 LPGAT1 LRRC42 LUC7L2 MAD1L1 MAML1 MAN2A1 MAP1B MAP3K4 MAPKBP1 MBD3 MBNL1 MCM6 MCRIP2 MDM4 ME2 MEAF6 MED1 MED28 MEIS1 MEX3C MFF MFN2 MFSD1 MINDY3 MLLT3 MLXIP MNT MOCS2 MOSMO MPDZ MRPL19 MRPL32 MRPL42 MRPS21 MRPS6 MSRB3 MT1X MTCL1 MTMR3 MTREX MTRF1L MYBBP1A MYO10 N4BP1 NAGA NAPB NAV1 NAXD NCBP3 NCOR1 NDFIP1 NDUFA5 NDUFA9 NDUFAF2 NDUFB3 NDUFB5 NECAP1 NEK2 NF2 NFAT5 NFYB NGDN NHSL3 NIN NIPA2 NLRX1 NOL10 NPM3 NR2C2 NR2F2 NRP1 NSD3 NSMCE2 NUAK1 NUDT3 NUDT4 NUP153 NUP54 NXT2 OBI1 OCRL OLA1 ORMDL1 OSBPL2 OSTC OSTF1 OTUD7B PABIR2 PACSIN2 PAIP1 PALB2 PALLD PANK2 PAQR3 PCGF3 PCGF5 PCMTD1 PCNX1 PCNX3 PCYOX1 PDCD10 PDCD7 PDCL PDGFC PDS5A PELI1 PER2 PERM1 PFAS PFDN4 PGGT1B PHACTR2 PHACTR4 PHC2 PHF13 PHLDB3 PHTF2 PI4K2B PIM1 PKP4 PLEKHA4 PLEKHA8 PLEKHN1 PLK1 PML POLR2J2 POLR2J3 POLR3G POPDC1 POTEF PPA2 PPP1R13L PPP1R37 PPP1R3C PPP2R5A PPP2R5E PPP3CA PPP3CB PPP4R1 PPP4R3B PPP6C PRKAG2 PRKCE PRKRA PRORP PRR14 PRSS12 PRSS23 PSMA5 PSMD14 PSME4 PSMF1 PSTPIP2 PTEN PTGS2 PTPN12 PTPRK PTRH2 PUM3 PURA PWP1 QSOX2 QTRT1 QTRT2 RAB11FIP2 RAB31 RAB3GAP2 RAB5C RAB8A RABGAP1L RABGEF1 RAD1 RAD23B RAP2A RAPGEF1 RAPH1 RASGEF1C RASSF7 RAVER1 RBBP4 RBM12 RBM15B RBM27 RBMS3 RBMXL1 RBX1 RCHY1 REEP3 RELCH RIT1 RMND5A RNF11 RNF145 RNF149 RNF19A RNF2 RNF216 RNF31 RNF38 RNPS1 RPA2 RPAP3 RPRD1A RPS6KC1 RRAS2 RRN3 RRP1B RRS1 RSRC1 RSU1 RTF1 RTN3 RUNDC1 RWDD3 RYK S100A2 SAFB2 SAMD8 SAP30BP SCHIP1 SCLT1 SDC4 SEC31A SELENOK SEMA4B SEPHS1 SETD1A SETD3 SF1 SF3B4 SGSM2 SH3D19 SH3RF1 SH3RF2 SIK3 SIKE1 SIN3A SIPA1L3 SIRT5 SLC11A2 SLC12A6 SLC23A2 SLC25A24 SLC2A1 SLC2A13 SLC35B4 SLC35E1 SLC39A6 SLC39A8 SLC44A1 SLC48A1 SLC49A4 SLC9A8 SLK SMAD3 SMAD7 SMC6 SMG7 SMYD3 SNAPC4 SNRK SNX1 SNX12 SNX19 SNX25 SNX3 SOCS4 SON SOS1 SPG11 SPIN1 SPOPL SPPL3 SPRED1 SPRING1 SSH2 STAG2 STAM STAM2 STAMBP STARD7 STAT1 STAU1 STIL STING1 STK17A STK17B STK38L STK39 STT3A SWAP70 TAF15 TAF3 TANC1 TAOK2 TBL1XR1 TCF20 TCP11L1 TGFA THUMPD1 TIPARP TLN2 TM2D2 TM9SF4 TMCO1 TMED7 TMEM106C TMEM132B TMEM135 TMEM161B TMEM177 TMEM68 TMEM87B TMUB2 TMX3 TMX4 TNFRSF1A TNIK TNIP2 TNK2 TNRC6A TOMM40L TOP6BL TOR1AIP2 TOX4 TPM2 TRAFD1 TRIM13 TRIM27 TRIM34 TRIM37 TRIM8 TRIP11 TRIP12 TSG101 TSNARE1 TSPYL1 TTL TUBG1 TXNDC15 UACA UBAP2 UBE2J2 UBN2 UBR5 UBR7 UBXN4 UBXN7 UCHL5 UCK2 UGDH UGGT1 URB2 USF3 USP37 USP42 USP9X UTP11 UTP23 VASP VCL VHL VKORC1L1 VPS26A VPS37A WAPL WASHC4 WDR36 WDR44 WDR5 WDR81 WDR82 WDR86 WHRN WIPF1 WIPI2 WRAP73 WRNIP1 WWTR1 XPO6 XPO7 YTHDF2 YWHAB YWHAE ZBED1 ZBTB11 ZBTB17 ZBTB4 ZBTB43 ZBTB47 ZBTB8A ZC3H12C ZDHHC9 ZFAND1 ZFC3H1 ZFP91 ZMAT3 ZMYM1 ZMYM4 ZNF148 ZNF22 ZNF317 ZNF407 ZNF445 ZNF526 ZNF623 ZNF783 ZNF805 ZNF865 ZNFX1 ZNRF3 ZYG11B
Column: NIHMS827240-supplement-5.xlsx-Sheet1-Total_number_AREs_in_HuR_bound_mRNAs

Paper: PMC5453834
